Paper: PMC4393630
Source: Rummagene, which extracts columns of genes from supplementary tables. Genes are given as human symbols even where the study used another organism, and not in the table's order.

Column: 12943_2015_340_MOESM1_ESM.docx-0-Gene_Symbol
Genes (7): GSTP1, TNFRSF10C, CLU, PRDM2, NRG1, RASSF1, TERT

Column: 12943_2015_340_MOESM1_ESM.docx-1-
Genes (7): NRG1, RASSF1, TNFRSF10C, SOCS1, GSTP1, CLU, PRDM2

Column: 12943_2015_340_MOESM1_ESM.docx-5-Gene_Symbol
Genes (18): GADD45A, CDKN1A, TET3, APOBEC3H, TP53, TET1, APOBEC3B, SMUG1, DNMT1, APOBEC3A, DNMT3L, DNMT3A, AICDA, APOBEC3C, DNMT3B, TET2, APOBEC1, TDG
